Gene lists read by software from the paper's tables and supplementary files (Rummagene). Names were converted to human gene symbols, whatever the organism studied; row order is not kept.

Genes (32): SMARCC2, SMARCE1, C1QBP, BCLAF1, DMAP1, RPS7, SRP14, RUVBL1, CCT4, RPS23, SMARCC1, ERP29, CBX3, EEF1B2, RPL23, ZC3H10, RPL31, PCMT1, RPS20, RPL12, TXNDC12, BACC1, RPL22, RTCB, RPL23A, ENO3, RPS27, RPS12, RPL34, RPL11, RPS14, DDX6
Column: v1.xml-Table_1-Gene_Name

Paper: PMC3172619
